Gene lists read by software from the paper's tables and supplementary files (Rummagene). Names were converted to human gene symbols, whatever the organism studied; row order is not kept.

Genes (10): STAT3, KRAS, AKT1, GAPDH, KDR, PIK3CA, PIK3R1, IGF1R, PDK1, NRAS
Column: CAS-109-3093-s004.xlsx-Sheet1-Table_S2_Primary_antibodies_used_for_western-blot_in_this_study
Caption: using ImageJ software; The primary antibodies used in this study are listed in Table **S2**  Click here for additional data file

Paper: PMC6172046
